Paper: PMC8101498
Source: Rummagene, which extracts columns of genes from supplementary tables. Genes are given as human symbols even where the study used another organism, and not in the table's order.

Column: fpls-12-628611.nxml--SIX
Caption: the role of SIX genes in determining host-specificity in members of FOSC are sparse (**Table 1**)  Secreted in Xylem genes in formae speciales of Fusarium oxysporum, their role in (a) virulence and host specificitySIX4SIX8SIX1SIX3SIX5SIX6NKSIX1b
Genes (5): SIX1 SIX3 SIX4 SIX5 SIX6
